Source: Rummagene, which extracts columns of genes from supplementary tables. Genes are given as human symbols even where the study used another organism, and not in the table's order.

Genes (11): GSTA1, GSTA2, GSTM1, GSTM3, GSTM4, GSTO1, GSTO2, GSTP1, GSTT1, GSTT2, GSTZ1
Column: dddt-12-3535.nxml--Class; dddt-12-3535.nxml--Gene

Genes (6): GSTA1, GSTM1, GSTO1, GSTP1, GSTT1, GSTZ1
Column: dddt-12-3535.nxml--Alleles

Paper: PMC6204874
